Paper: PMC10002705
Gene lists read by software from the paper's tables and supplementary files (Rummagene). Names were converted to human gene symbols, whatever the organism studied; row order is not kept.

Column: media-1.xlsx-SD_vs_SHAM-2000-2023_QIAGEN_All_rights_reserved
Caption: differentially expressed genes (DEGs) (Figure 1A, black, FC > 1.25, p value <0.05, n=6, **Supplementary Table 1**)
Genes (94): ACTN2, ADAMTS1, ADM, ADRB1, ADRB2, APOLD1, ARC, ARL4D, ARPP21, ATF3, ATXN1L, B3GNT2, BDNF, BHLHE40, BLOC1S6, BMP3, BTG1, BTG2, C11orf96, CD14, CDC42EP3, CHSY3, CIART, CITED2, CITED4, COQ10B, CSRNP1, CXCL2, DDIT4L, DNAJB1, DNAJB5, DUSP1, DUSP14, DUSP4, DUSP5, DUSP6, DYRK3, EAPP, EGR1, EGR2, EGR3, EGR4, EMD, ERRFI1, FGFR3, FLRT3, FOS, FOSB, FOSL2, FRMD6, FZD1, GADD45B, GADD45G, GPR3, GRAMD1B, HMGCR, ID2, IER2, IER5, IFRD1, INHBA, IRAK2, IRF2BP2, IRS2, JUN, JUNB, KCNJ2, KCNV1, KLF6, NR4A3, OTUD1, PER1, PIGA, PIK3R1, PLAUR, PLK2, PLK3, PRDM8, PTGS2, RASL11B, REM2, RGS2, RGS4, RHEB, RND3, SYT4, TAC1, THBS1, TIPARP, TOB1, TRIB1, VGF, ZFP36L2, ZNF281

Column: media-1.xlsx-SD_vs_Contralateral-2000-2023_QIAGEN_All_rights_reserved
Caption: differentially expressed genes (DEGs) (Figure 1A, black, FC > 1.25, p value <0.05, n=6, **Supplementary Table 1**)
Genes (137): ADAMTS1, ADCYAP1, ADM, ADRB1, APOLD1, ARC, ARL4D, ARPP21, ATF3, B3GNT2, BCL2A1, BDNF, BHLHE40, BMP3, BOC, BTG1, BTG2, C11orf96, CCKBR, CD14, CDC42EP3, CHSY3, CIART, CITED2, CITED4, COQ10B, CSRNP1, CXCL2, DDIT4L, DNAJB1, DNAJB5, DUSP1, DUSP14, DUSP4, DUSP5, DUSP6, DYRK3, EGR1, EGR2, EGR3, EGR4, EMD, ERRFI1, FBXO33, FBXW7, FLRT2, FLRT3, FOS, FOSB, FOSL2, FRMD6, FZD1, GADD45G, GCNT4, GPR19, GPR3, GRAMD1B, HLA-DRB5, HMGCR, HS3ST1, ID2, IER2, IER5, IFRD1, IFT22, ING2, INHBA, IRF2BP2, IRF2BPL, IRS2, JUN, JUNB, KCNJ2, KCNV1, KCTD16, KDM6B, KLF6, KLF7, LBH, LONRF1, LRP3, MAFF, MAPKAPK5, MAS1, MIDN, MKX, NEDD9, NFIL3, NFKBID, NFKBIZ, NPAS4, NPTX2, NR4A1, NR4A3, OSBPL6, OTUD1, OVOL2, P4HA1, PCDH8, PER1, PIGA, PIK3R1, PIM3, PLAUR, PLK2, PLK3, PLPP6, PRAG1, PRDM8, PRR16, PTGS2, RASL11A, RASL11B, REM2, RGS2, RGS4, RHEB, RND3, RSPRY1, S100A8, SYT4, TBR1, TCF4, TGFB1I1, THBS1, TIPARP, TMEM74, TNFAIP6, TOB1, TRIB1, VGF, VGLL3, VGLL4, WDR37, ZFP36, ZFP36L2, ZNF281
